Gene lists read by software from the paper's tables and supplementary files (Rummagene). Names were converted to human gene symbols, whatever the organism studied; row order is not kept.

Genes (15): C4A, DDAH2, DHX16, HLA-DOB, ITSN1, LTA, LY6G6C, MICA, MICB, OR2B8, SKIC2, TNF, VARS2, WDR19, ZKSCAN3
Column: jcav12p0840.nxml--Tissue
Caption: Next, combining with previous GWAS-identified genes (Table S**1**)  TWAS-identified genes associated with cervical cancer across the relevant tissuesWDR19RP11-384K6.2RP11-384K6.6ITSN1C4ACYP21A1PDDAH2DHX16HLA-DOBHLA-DRB6LTALY6G6CMICAMICBOR2B8PRP1-265C24.5SKIV2LTNFVARS2ZKSCAN3

Paper: PMC7778537
